Source: Rummagene, which extracts columns of genes from supplementary tables. Genes are given as human symbols even where the study used another organism, and not in the table's order.

Genes (15): ACKR1 CCL2 CD44 CXCL1 CXCL5 CXCL8 FLT1 ICAM1 ICAM2 MT-CO2 SELE SELP TNFRSF11A TNFRSF11B VEGFA
Column: v1.xml-Table_I-Target_Gene

Paper: PMC2821686
